Source: Rummagene, which extracts columns of genes from supplementary tables. Genes are given as human symbols even where the study used another organism, and not in the table's order.

Genes (20): ABCC1, ACADL, ACADM, ACADS, ALX3, CPS1, CPT2, CRAT, ETFDH, GCDH, IVD, LACTB, MCCC1, PEX5L, SCAPER, SLC16A9, SLC7A6, SNAI2, SUCLG2, THEM4
Column: media-1.xlsx-STable5-Unnamed_5; media-1.xlsx-STable7-Unnamed_9

Genes (5): ABCC1, ACADL, ETFDH, IVD, SLC16A9
Column: media-1.xlsx-STable8-Unnamed_2

Paper: PMC10836119
